Paper: PMC11578054
Source: Rummagene, which extracts columns of genes from supplementary tables. Genes are given as human symbols even where the study used another organism, and not in the table's order.

Column: hyp-81-2489-s002.pdf-3-Unnamed_3
Genes (18): BAIAP2L2, CACNA1C, CEP170B, CSTF3, CTNNB1, CYP21A2, GADL1, IL12RB1, KIF5C, LIMS2, LRRC56, MCHR2, PCDH15, PTPN4, SHANK2, SLC4A1, TNPO2, WDR3

Column: hyp-81-2489-s002.pdf-4-Gene
Genes (23): ANKEF1, ANKS6, ASTE1, CARMIL1, CCDC87, CDH6, DLX6, GLDN, GMPPA, GNAQ, HIP1, HSPG2, LASP1, MAP2K7, MYH14, MYRF, NES, PLXNB2, SNED1, SOX15, STOM, VPS51, ZFHX2

Column: hyp-81-2489-s002.pdf-5-Gene
Genes (24): ADAMTSL2, ARHGAP12, BCL9L, CCN2, CD99L2, DAGLB, GABRA3, HDAC4, ITGBL1, KNDC1, LAMC3, LMBRD2, LRIT2, MEX3A, NTN5, PLCB3, PPP1R9A, R3HDM2, RNF144B, SBF1, SF3A1, SMARCD1, TP53, ZFHX2

Column: hyp-81-2489-s002.pdf-7-Gene_Names
Genes (10): ADAM32, CACNA1H, CPNE4, GRB14, SLC24A3, STXBP5L, SULT1C3, SUSD5, SYCE1, TNN
